Paper: PMC5070061
Source: Rummagene, which extracts columns of genes from supplementary tables. Genes are given as human symbols even where the study used another organism, and not in the table's order.

Column: tp201687a.nxml--Ensembl_gene_IDs; tp201687a.nxml--Gene_name
Caption: when comparing BPD to SCZ, and one gene reached significance in the AUT–BPD comparison (**Table 2**)  Genes significantly differentially expressed across disordersZKSCAN1MALIQSEC3GPM6BGPRC5BEGLN3RNF123DAGLATANGO2−COPS7A
Genes (10): COPS7A DAGLA EGLN3 GPM6B GPRC5B IQSEC3 MAL RNF123 TANGO2 ZKSCAN1
